Source: Rummagene, which extracts columns of genes from supplementary tables. Genes are given as human symbols even where the study used another organism, and not in the table's order.

Genes (18): RPS7, RPS5, RPL7, RPS4X, RPL24, RPL15, RPL28, RPS3A, RPS23, RPS17, RPL10A, RPS8, RPL5, RPS3, RPL35A, RPS15A, RPL34, RPL31
Column: main.nxml--Source_protein
Caption: high DRiP factor ribosomal peptides were derived equally from the 40S and the 60S (**Table 2**)  High DRiP factor peptides derived from ribosomal protein subunitsRPL10ANMVAKVDEVNENMVAKVRPL15RPL24RPL26; RPL26L1DEVQVVRGHRPL28RPL31RPL34RPL35ARPL5RPL7RPS15ARPS16; ZNF90RPS17RPS23VGDIPGVRFRPS3RPS3ALADLQNDEVRPS4XRPS5VAETPDIKLRPS7RPS8

Paper: PMC8724922
